Paper: PMC10657552
Source: Rummagene, which extracts columns of genes from supplementary tables. Genes are given as human symbols even where the study used another organism, and not in the table's order.

Column: ijn-18-6689.nxml--Unnamed_0
Caption: The composition of the prepared polymeric micelles and mixed micelles formulation is illustrated in **Table 1**  Formulation Composition and Characterization of the Prepared Ezetimibe Nano-MicellesRun #F1F2F3F4F5F6F7F8F9F10F11F12F13F14F15
Genes (10): F9, F8, F5, F3, F11, F2, F12, F10, ATP5PF, F7
